Paper: PMC12024146
Source: Rummagene, which extracts columns of genes from supplementary tables. Genes are given as human symbols even where the study used another organism, and not in the table's order.

Column: animals-15-01131.nxml-Table_5-Unnamed_0
Genes (5): CFTR, CP, DMPK, NOVA2, NRG1
